Source: Rummagene, which extracts columns of genes from supplementary tables. Genes are given as human symbols even where the study used another organism, and not in the table's order.

Genes (8): CLEC4D, CMTM2, DGKQ, GMFG, GNG11, S100A12, S100A8, VAMP5
Column: jir-18-1657.nxml-Table_2-Gene

Paper: PMC11806757
